Source: Rummagene, which extracts columns of genes from supplementary tables. Genes are given as human symbols even where the study used another organism, and not in the table's order.

Genes (12): MT-ATP6, MT-ATP8, MT-CO1, MT-CO2, MT-CO3, MT-ND1, MT-ND2, MT-ND3, MT-ND4, MT-ND4L, MT-ND5, MT-ND6
Column: 12864_2024_Article_10904.nxml-Table_3-Gene; 12864_2024_Article_10904.nxml-Table_4-Gene; 12864_2024_Article_10904.nxml-Table_5-Unnamed_0

Paper: PMC11546194
